Paper: PMC5239520
Gene lists read by software from the paper's tables and supplementary files (Rummagene). Names were converted to human gene symbols, whatever the organism studied; row order is not kept.

Column: oncotarget-07-51865.nxml--Factor
Caption: was the only predictor for OS of MMPs family in TCGA database (P=0.001, Table **2**)  Univariate and multivariate Cox proportional hazards analysis of Matrix metalloproteinases (MMPs) gene expression and overall survival for patients with gastric cancer in the TCGA cohortHR (95% CI)GenderAgeT categoryN stageM stageGradeTumor locationMMP1MMP2MMP3MMP7MMP8MMP9MMP10MMP11MMP12MMP13MMP14MMP15MMP16MMP17MMP19MMP20MMP21MMP23AMMP23BMMP24MMP25MMP26MMP27MMP28
Genes (23): MMP11, MMP3, MMP12, MMP23B, MMP8, MMP14, MMP2, MMP10, MMP24, MMP13, MMP20, MMP27, MMP21, MMP9, MMP7, MMP17, MMP16, MMP15, MMP28, MMP26, MMP25, MMP1, MMP19
